Paper: PMC12271946
Source: Rummagene, which extracts columns of genes from supplementary tables. Genes are given as human symbols even where the study used another organism, and not in the table's order.

Column: tau-14-06-1679.nxml-Table_1-Gene
Genes (11): AIF1 COL2A1 ERAP1 FKBP4 HLA-DQA2 ICAM1 ITPA MANF MICA PIGR RSPO3

Column: tau-14-06-1679-supplementary.pdf-2-Gene
Genes (25): AIF1 ANXA2 ARL3 ASIP ATP1B2 CD68 COL2A1 ERAP1 FKBP4 GSTM1 GSTM3 GSTM4 HLA-DQA2 ICAM1 IL11RA ITPA MANF MICA PCSK7 PIGR RSPO3 SAT2 SHBG TMEM190 TNFSF12
